Paper: PMC7275609
Gene lists read by software from the paper's tables and supplementary files (Rummagene). Names were converted to human gene symbols, whatever the organism studied; row order is not kept.

Column: 12876_2020_1288_MOESM14_ESM.xlsx-s3_anoExon_PSI-Supplementary_table_3_exons_with_PSIs_significantly_changed_P-value_of_Wilcoxon_rank-sum_test_0_05_and_ΔPSI_20_in_CRC_or_MC_vs_NCs
Caption: We collected two public RNA-seq data related to CRC from GEO database (Supplementary Table **1**)  Additional file 14
Genes (162): CEP41, ABCB9, ZNF133, SLC66A2, TSPOAP1, SPTAN1, MSI2, HDDC2, MARK3, HNRNPR, PAPSS2, KHK, EXOC1, SCMH1, TRERF1, SEPTIN4, EPB41, LARGE1, FYRD1, ABCC6, MYOM1, ADD3, ATP5F1C, EPB41L3, TJP1, FLNA, SVIL, TMEM52, DLG3, COL6A3, RNPS1, OXR1, PI4KB, FGFR3, FKBP14, COLEC11, SAXO6, ZNF619, SEMA4F, MAP3K6, PCBP3, DYSF, OSBPL9, ACTN1, ARRB1, HIVEP3, RAI14, SENP5, UBE3A, CLEC2D, STX16, MBNL1, PDGFA, PPFIBP1, SULF2, DNM2, ABCA5, MRPL33, AKAP7, PELO, CLK4, AKAP11, DNM1, SEMA6D, SLC37A2, ANXA6, FAM228B, LOXL3, TCF7L2, PDE9A, NBPF9, CAST, PUM2, P2RY10, ARHGEF10, TSC2, PAM, FGFR2, FBLN2, LRRFIP1, TRPM2, APBB2, CADM2, CD44, MEIS1, CTTN, NME7, SUCO, CLK1, PEX19, DYNC1I2, MAP3K7, ADAM15, MROH7, TRIP10, ZNF484, ADHFE1, CLSTN1, CCDC50, EVA1C, ZDHHC4, SPATA20, KYAT3, KIF21B, LCOR, SLC38A4, DUSP16, ENAH, RPS24, NDEL1, SULF1, SLC37A4, PALM2AKAP2, GPCPD1, MYH11, LAS1L, KIAA1217, MYO6, ATP2B4, GGT6, PTK2B, NAPB, FYB1, IGSF3, KRAS, IGF2BP2, CTNND1, KCNC4, TBC1D15, NPNT, STX2, SERPINA1, NFIX, SYTL2, FBXW11, DMD, ADGRG6, CEP57L1, SLK, PRMT2, KLHL3, MAP4K4, MSRB3, CD22, GAS2L3, BBX, NFASC, CALD1, GK5, RCC1, FXR1, KALRN, VCL, CPEB2, CAPN3, CACNA2D4, NT5C3A, LEF1, SMTN, COL16A1, LIMCH1, MCU
